Paper: PMC9569778
Gene lists read by software from the paper's tables and supplementary files (Rummagene). Names were converted to human gene symbols, whatever the organism studied; row order is not kept.

Column: ijms-23-11297.nxml--Mutation
Genes (5): JAK1 JAK2 JAK3 STAT5A STAT5B
